Paper: PMC8517208
Gene lists read by software from the paper's tables and supplementary files (Rummagene). Names were converted to human gene symbols, whatever the organism studied; row order is not kept.

Column: main.nxml--Gene
Caption: these selection criteria including EpCAM (highest H/L ratio of 61.49; p value = 0.018). **Table 1**  Putative mEpCAM-YFP interacting proteins identified through comparative quantitative SILAC proteomics of mEPCAM-YFP and YFPEPCAMPHB2ATAD3APHB1DNAJA2TTC35VDAC1GCN1ATP13A1C330027C09VAMP8FLOT2LRP22CLPTM1MON2AI314180DDOSTFLOT1CDS2ARMC10BTAF12400001E08RikDNAJC13RIF1SCFD1USMG5EBPL1TD1GLIPR2DNAJA1VAPATFRCXPOTMLECCYB5BVAMP3CKAP4YES1SLC7A1PORATP5J2CSE1LSCAND3RAP1BRHOARAB1BRAB6ARAB14TNPO1IFITM2CD81XPO5RAB7ATP5DRAB5CRAB18CANXRAB11BRAB10GNB2ITGA6SLC2A1CKAP5CISD2SLC3A2CYB5CTNND1RALARAB5ATMX1ERASRAB8AITGB1GNAI3SLC2A3RP24-421P3.2CNOT1BAG6
Genes (72): ARMC10 ATAD3A ATP13A1 ATP5F1D ATP5MF ATP5MK BAG6 BTAF1 CANX CD81 CDS2 CISD2 CKAP4 CKAP5 CLPTM1 CNOT1 CSE1L CTNND1 CYB5A CYB5B DDOST DNAJA1 DNAJA2 DNAJC13 EBP EMC2 EPCAM ERAS FLOT1 FLOT2 GCN1 GLIPR2 GNAI3 GNB2 IFITM2 ITGA6 ITGB1 L1TD1 MLEC MON2 PHB1 PHB2 POR RAB10 RAB11B RAB14 RAB18 RAB1B RAB5A RAB5C RAB6A RAB8A RALA RAP1B RHOA RIF1 SCAND3 SCFD1 SLC2A1 SLC2A3 SLC3A2 SLC7A1 TFRC TMX1 TNPO1 VAMP3 VAMP8 VAPA VDAC1 XPO5 XPOT YES1
